Gene lists read by software from the paper's tables and supplementary files (Rummagene). Names were converted to human gene symbols, whatever the organism studied; row order is not kept.

Genes (6): CXCL10, EGF, IL1RN, IL2, IL6, VEGFA
Column: main.nxml--Differential_expression_compared_to_controls_COV-_Vax-
Caption: EGFIL-1bIL-6MIP-1bVEGFIL-1raIL-2MDCIP-10

Paper: PMC9595318
